Paper: PMC10719094
Gene lists read by software from the paper's tables and supplementary files (Rummagene). Names were converted to human gene symbols, whatever the organism studied; row order is not kept.

Column: 41591_2023_2644_MOESM2_ESM.xlsx-Supplementary_Table_2-Unnamed_2; 41591_2023_2644_MOESM10_ESM.xlsx-Ext_data_Figure_5b_c-Unnamed_1; 41591_2023_2644_MOESM5_ESM.xlsx-Figure_4a-Gene_symbol
Caption: cerebral cortex from eight patients with sporadic supratentorial CCM (cerebral cavernous malformation) (Supplementary Table **1**)  Supplementary Table 1. Characteristics of surgically resected specimens. Supplementary Table 2. List of 860 proteins (≥2 unique peptides and FDR <0.01) identified in CSF samples from ICM and CCM patients. Supplementary Table 3. List of nonregulated proteins (P > 0.05 and/or FC <2 or >−2) in patient CSF samples. Supplementary Table 4. List of significantly upregulated proteins (P ≤ 0.05 and FC ≥ 2) in CSF-CCM versus CSF-ICM. Supplementary Table 5. List of significantly downregulated proteins (P ≤ 0.05 and FC ≤ −2) in CSF-CCM versus CSF-ICM. Supplementary Table 6. Significantly enriched biological process GO terms related to the upregulated CSF-CCM proteins (P ≤ 0.05 and FC ≥ 2). Supplementary Table 7. The top five significantly enriched REACTOME pathways related to the downregulated CSF-CCM proteins (P ≤ 0.05 and FC ≤−2). Supplementary Table 8. The top five significantly enriched REACTOME pathways related to the upregulated CSF-CCM proteins (P ≤ 0.05 and FC ≥2). Supplementary Table 9. List of the top 158 significantly up-regulated proteins (P ≤ 0.05 and FC ≥ 5) in CSF-CCM versus CSF-ICM. Supplementary Table 10. List of the top 45 most abundant significantly enriched (P ≤ 0.05 and FC ≥ 3) proteins defining signature of CSF-CCM. Supplementary Table 11. The cellular components identified by GO enrichment analysis for the top 45 most abundant proteins (P ≤ 0.05 and FC ≥ 3) defining signature of CSF-CCM. Supplementary Table 12. GS2D predicted disease associations for the top 45 most abundant and significantly upregulated CSF-CCM proteins (P ≤ 0.05 and FC ≥ 3)
Genes (832): OMG LBP SEMA3G DPP7 CSF1R IGFBP2 NRP1 C8B AKR1C1 PRSS1 EIF5A C6 CHGB FTL FGB CLU CACNA2D3 CHL1 CLEC3B ITIH1 RTN4 LSAMP CDH13 MFAP4 GSN COLEC12 ADAM11 KRT5 PRCP TALDO1 LAMP1 CACNA2D2 WDR1 PLXDC1 PI16 SERPINA10 PCDH7 AHCY CHGA KRT77 F5 ADGRL3 PSME1 PIK3IP1 APOA1 SH3BGRL3 CA10 VCL KNG1 FABP5 AMBP IGLON5 SERPINA4 PKM CAMK2A SMPDL3B CNDP2 SERPINA7 SIRPA EFNB2 KRT14 SPTAN1 CNTN4 ACO2 GC RNF13 CA2 MYL12B SCRN1 LTA4H SAA4 C2 CA4 VWF GANAB FGA S100A6 NRXN1 VDAC1 CLSTN3 IL6ST TSN KRT16 ORM1 PLXNB2 CDH6 MEGF8 NUTF2 MDH1 CALR PGD TPP1 UQCRC1 ST6GAL2 MAN2A2 SH3BGRL LINGO1 MGP RTN4R HNRNPA2B1 HNRNPA1L2 THBS1 YWHAE DAG1 FCGRT C1QC GSTM5 HEXA AHNAK PEBP1 CD55 FLNA CBLN3 RAB11A C1QA CXADR FN1 DYNLL2 CFH CA3 ENPP2 GAPDH UBE2L3 YWHAB CELSR2 FBLN1 CDH4 SOD1 PFN2 EPHA10 CGREF1 ATP6AP1 HSPA13 TPM1 ATP5PB FSCN1 SEZ6L2 RNASE1 ANPEP CD163 OLA1 OGN ANXA5 S100A4 DPYSL3 SEZ6L MAN1C1 GOLM1 OPCML PPBP SST HRG YWHAQ F10 SPP1 COL6A3 PPIB PTPRG FTH1 TGM2 VDAC3 TMEM132A CMBL LAMB1 ADAMTS4 MMP2 BCAP31 NTM PCDHGC3 OLFML3 PLD4 APOA4 MARCKS PGK1 ITIH5 MXRA8 EXTL2 PCSK2 NUCLEOLIN ALDH1L1 SEZ6 CAP1 B2M CDH2 ALDH1A1 ITGAM VASN PPP1R1B DDOST HNRNPDL DLST ORM2 HLA-A SNCB B3GALNT1 ADD1 APOA2 RAP1B PLD3 TYRO3 ACTN4 PVALB IGSF8 GPI MANSC1 CALB1 NID1 HBA1 TKT TXN PHB2 SPTB KLK6 GSS PGAM1 BPNT2 GLDN AKR1A1 HEXB PTPRS APOH HSPB1 BLVRB PHB1 COL18A1 NECTIN1 SELENBP1 EIF4A1 FBLN5 NID2 UQCRC2 B4GAT1 MSLN NDRG2 PRPS1 NAXE EPB41 PRELP ENPP6 HSPA8 PTPA GGH RNH1 GLO1 SCG3 ATRN PEA15 MMRN2 RAD23B MYL6 LMAN1 ALDOC VSTM2B KRT1 TPM3 SERPINI1 CLSTN1 FCGR2B SERPINA6 HSPA5 PNP NXPH1 APOE C8A CSRP1 GSR CD99L2 SCN3B ESD CRYAB CAT PCDHGC5 MAN1A1 ERAP1 COL6A2 FCGR3A VSIG4 NTRK2 MCFD2 CNTN2 ARHGDIA SLC3A2 CACNA2D1 YWHAZ THY1 MLEC ASPH HPRT1 GRIA4 NPY CTSL DLD ATP5F1B DDB1 SLC25A6 NLGN1 BASP1 PITHD1 GPD2 C1QB BLMH AGA LY6H CPN2 PLG DDT AP2B1 APOB PTPRN2 CFB TMED7 TGFBI VTN NDRG1 C7 A1BG PPIC TTR QSOX2 GOLIM4 AXL MFGE8 CORO1A TLN1 LAMP2 PENK HSP90B1 BTD CLIC1 STOM CD44 CD9 PRDX6 GOT1 ATP6AP2 CTSH BGN FETUB CYB5R3 CLTC APMAP GNPTG PGRMC1 ITM2B NTRK3 F13A1 GAS6 DSC1 ANXA11 ATP5F1A LRP1 SPTA1 AGT ISYNA1 APOC1 CPQ VGF PCDH10 ANXA6 APOC2 APEH SOD3 RPN2 ADAM10 LDHA S100A11 PTGDS PDIA3 PTPRZ1 MOG EHD1 VIM C4B GPC1 IGSF21 CBLN1 HP PCDH8 GSTM2 ISLR2 SLITRK4 LMNA AEBP1 COL3A1 GNB1 ENO2 SLC39A10 VDAC2 PSMB1 ACTB SUSD5 FSTL1 COL14A1 PRNP KRT9 CRYL1 COL6A1 C1S PFN1 PA2G4 VCP ENOPH1 SERPINA5 GDI1 CD302 PGLYRP2 DBI STX7 VAPA BPGM L1CAM CPVL SORCS3 GLRX ITIH4 AKAP12 FABP7 HSPA1B CFL1 HPR APP CNDP1 PLTP CD81 QPCT H1-3 UBA52 DSC2 PROS1 ALB DDI2 ANXA7 NCAM1 PDGFRB OAF HDHD2 NAGLU COL1A1 BCHE ITGB1 PDIA6 RAB7A DGCR2 AZGP1 FUCA1 PRDX5 SERPINB1 AHSG ADH5 APOC3 ATP1B3 RAD23A EPHB6 ASS1 NELL2 UCHL1 OMD CADM4 RPS9 VCAN F2 SORL1 ARPC2 NICOL1 KRT2 ASAH1 PAM SLC4A1 ADAM9 DNPH1 HLA-DRA COL1A2 MAN2A1 HSP90AB1 GSTO1 ECM2 CRABP1 CBR1 AKR1B1 CSTB NTNG1 CTSZ SPON1 ITIH3 MYDGF TUBA1A CTSB ICAM2 FAM20C DSTN SERPING1 MINPP1 ANXA1 TF PDXK CDH15 ARF3 SORT1 CDH8 PTPRN CASP14 NRCAM CNTFR CHIT1 HNRNPK SPTBN1 STOML2 MANEAL TNXB EEF1A1 SELENOP B3GNT2 LRRC4B PSMA5 HBB APCS TMEM132D PADI2 CAPN2 C16orf89 CALM3 KRT6B TUBB SERPINA3 HDGF VSTM2A DCC ENO1 GMFB CYBB DKK3 MRC2 C5 LCP1 PCDH17 HSPA2 GDI2 IGFBP7 KRT6A SELENOM LUM CHAD PSAP HLA-B LAMC1 CTSD H2BC18 GSTM3 S100A8 PARK7 SERPINC1 ICAM5 NUCB1 NRXN3 PRDX2 CA1 EPDR1 NEGR1 GLOD4 ALAD CRTAC1 HINT1 TPM4 CADM3 CKB HS6ST3 GPX3 NPTX2 ATP1A1 CAPZA2 FSTL4 FGFR3 EFEMP1 AFM IGFALS CFD P4HB PCSK1 NCAN MDH2 TGFBR3 LOC102724971 HBD BCAN PCDH9 MIF PLP1 GFAP LDHB PROC RIDA ITIH2 NPTN UBE2N PSMA2 RARRES2 C1R DPP6 PCDH1 PSMA6 ENPP5 NCAM2 CDH5 HSPG2 DPYSL2 RAB10 NPEPPS APLP1 FAT2 PPIA SERPIND1 MYH9 COTL1 ADGRL1 CDH10 CPN1 VCAM1 RELN ST13 PSAT1 NFASC EPHX1 C4BPA NEO1 C9 LRP11 CTBS EPHA4 KRT10 RBP4 SEMA6A ADAMTS1 ISLR PSME2 RNASET2 SCG5 PRRT3 SIAE CST3 SPOCK2 SHBG GCLC ALDH9A1 LGALS3BP CAPS ALDH2 FGG C8G RGMB CARTPT GALNT7 SGCE UBE2V1 ALDOA MANBA TGOLN2 SERPINA1 SPARC TNR PCSK1N NPTXR CPB2 MCAM KLKB1 SOD2 CNTNAP2 STAB1 OLFM1 QSOX1 ACTC1 CDH11 ART3 ROBO1 AGRN LGALS1 RTN4RL2 PCDHAC2 DCN RBP1 C1QTNF4 ACTR3 SEPTIN2 GFRA2 PON1 C3 FAM3C HSP90AA1 SLITRK3 NOMO2 CD47 PCMT1 LYVE1 CLIC6 SEMA6D TMEM43 ADAM22 PODXL2 PTPRF A2M CLSTN2 CADM1 CPM FGFR2 SPARCL1 HSPD1 EPHA5 GALNT2 SORCS1 SERPINF1 TPI1 GNAI2 ANXA2 RAB1A HPX CSF1 NRXN2 H4C1 SKP1 SERPINF2 SERPINB6 GPR37 GM2A CACHD1 C1QTNF5 ITGB2 PPP2CB CP CANT1 EEF2 LMAN2 RGMA MRC1 LYZ NPC2 ATP1A2 CAPN1 GGCT S100A1 CLN5 SEMA4B UBA1 GSTP1 TM9SF3 PTPRD CHI3L1 PCOLCE IGLL5 CD14 MMP17 FLNB DPP10 APLP2 SCG2 VAT1 CUTA CNTNAP4 APOD YWHAG PLXDC2 SLITRK1 PEBP4 CNTN1 CNTN3 RAB5C TIMP1 WFIKKN2 FBN1 CAV1 APOL1 RANBP1 HYOU1 FMOD NQO2 MSN LCAT CPE TMEM132C EFEMP2 PSMB4 NRP2 FUCA2 TAGLN FABP3 IDS SLC1A3 CFI G6PD DDAH1 HADHB IGFBP6 RAN ENDOD1 FCGBP PLEC APOM JCHAIN AK1 LAMA2 FGFR1 S100B GDA CANX POMGNT1 GOT2 SDF4 AHSP SEMA7A ATP1B1 S100A9 ANK1 EZR LRG1 TCN2 NPTX1 LAIR1 PRDX1 CKAP4 PRKCSH ALCAM SLC2A1 HSPA4 IDH2 HBG1 IDH1 PGM1 YWHAH C4A XXYLT1 NME1 NAP1L1 ECM1 ANXA4

Column: 41591_2023_2644_MOESM2_ESM.xlsx-Supplementary_Table_3-Unnamed_2
Genes (471): CMBL TKT CFI ORM1 EEF1A1 ARPC2 KRT1 SERPING1 COL1A2 ERAP1 LRP1 PRDX6 PNP SCRN1 RAD23B C4A APMAP FLNB EPB41 UQCRC2 PFN1 VCL ANXA2 KRT6B C1QA CNTN3 F13A1 LGALS1 ALDOA PROC QSOX2 DNPH1 GGCT SERPINA5 C7 CRYL1 SPTAN1 ENPP6 NPTN PGM1 GSTM5 DCC SORCS3 BCAP31 GDI2 CRABP1 RBP4 PRPS1 TPM4 ENO1 PSMB1 EPHA10 ALDH1A1 TMED7 YWHAG SNCB FETUB GSTP1 KRT5 PEBP1 FLNA BLVRB PADI2 AHSG DDT ACTR3 IGFALS OAF GNB1 SORL1 SERPINA6 CD302 FSCN1 VSIG4 ANPEP ADH5 SERPINA1 HBA1 PSMA6 BASP1 FABP5 EHD1 CSF1 MMRN2 C4B MGP SEPTIN2 OLA1 G6PD FSTL4 HSPB1 FTH1 PSAP PPP1R1B BLMH HYOU1 COL3A1 CACNA2D2 AHCY ANXA1 AKAP12 PCDH10 PSMB4 DYNLL2 F2 SERPINA10 VAT1 GMFB KRT2 ANXA4 PLEC PSMA2 TUBA1A SORT1 ARF3 HSPA4 TGM2 B3GALNT1 AZGP1 CLIC1 HSP90B1 EPDR1 DLD PRDX2 SH3BGRL KRT9 DSC1 NRP1 RAB1A SHBG CFB NDRG1 VDAC1 UQCRC1 COL14A1 HRG SERPIND1 HBG1 ATP1A1 EZR CD81 LYZ MAN2A2 PPP2CB FTL ESD NAXE H2BC18 ITGB1 HSPD1 TCN2 CAPN1 CAPS CASP14 GSR CRYAB EIF5A PA2G4 SH3BGRL3 SOD2 CD163 FBN1 THBS1 HSPA2 C1QB UCHL1 CA2 FCGR2B DDB1 UBE2L3 CDH15 MFGE8 CYBB CANX NME1 PRDX1 CXADR MOG LCP1 KRT16 ANXA11 UBE2N CALB1 HLA-DRA NTRK3 HLA-B COLEC12 FGB ALB STAB1 CA1 MRC1 NOMO2 SELENBP1 YWHAH PGRMC1 HINT1 SELENOP PARK7 PHB2 LMAN1 S100A1 PRELP FABP7 EFEMP2 CBLN1 SERPINF2 SERPINC1 FMOD PROS1 PFN2 RTN4 SCN3B TSN ALDH1L1 IDS RAP1B LRG1 TALDO1 VDAC2 CLSTN3 ANK1 RGMA LDHB CAPN2 PSME2 ACTC1 APOH CAPZA2 S100A6 HPX PSME1 AK1 BGN HSPA13 FGFR2 KRT6A SPTBN1 SERPINA4 MAN1C1 CAV1 MYL12B RBP1 PLP1 ANXA5 TXN RNF13 ATP1A2 HNRNPDL GANAB FCGRT ITGB2 MDH2 RAB10 DPYSL3 CORO1A C1QC ADAMTS4 CDH5 HBD PKM LOC102724971 BPGM PGAM1 GAS6 LBP HDGF TF ATP6AP2 HPRT1 ISYNA1 SLC2A1 HSPA5 SKP1 NAP1L1 LDHA ADAM11 DDI2 DSTN RIDA C2 ATP1B1 PVALB AFM HNRNPK C3 RPN2 CLIC6 H1-3 SELENOM SLC25A6 CPM ADAM10 GALNT2 NECTIN1 ST13 CDH4 ATP1B3 MARCKS CACNA2D1 CP S100A4 SPTA1 S100A9 COL6A3 IDH2 ACO2 RAN SLC4A1 GSTO1 PDXK P4HB GLRX LAMP1 CLN5 LUM HLA-A ASS1 ALDH2 PEA15 EPHX1 TMEM43 ADD1 YWHAZ NUCLEOLIN SERPINA3 TUBB TPI1 HNRNPA2B1 CFL1 PCDH17 CALM3 HBB GPD2 GSTM3 TLN1 GPI DDOST ATP5F1B A2M MAN2A1 PHB1 GLO1 AHNAK ORM2 ATP5PB COTL1 LMNA MSLN GPR37 SEMA3G IDH1 ALDH9A1 GOT2 SPTB STOM ATRN ACTB ADAMTS1 FGG APOA4 SORCS1 STOML2 ANXA7 BCHE RPS9 VCP AKR1C1 CD47 CA10 ALAD APEH GCLC RAB7A RAB11A PPIA AKR1A1 MFAP4 FGFR3 CACNA2D3 MYL6 TAGLN HEXB LTA4H UBE2V1 VIM CYB5R3 H4C1 YWHAQ YWHAB GPC1 S100A8 HSP90AB1 EPHB6 RAD23A WDR1 HSPA1B PDIA3 APOL1 CNDP2 AKR1B1 RNH1 SLC1A3 ASAH1 C16orf89 CNTNAP4 YWHAE ATP5F1A CBR1 ITM2B ICAM2 SERPINB1 MLEC MYH9 LAIR1 EEF2 ST6GAL2 HSPA8 GSN KRT14 CSTB VDAC3 CAT PGD ARHGDIA LCAT CLSTN2 CD9 NLGN1 TPM3 C1QTNF5 ANXA6 CA3 GNAI2 PTPA DPYSL2 VWF GAPDH CFH ALCAM NID2 MIF CKAP4 SLC3A2 ENOPH1 UBA1 PLXDC1 F10 COL6A2 CAP1 OMD S100A11 KRT77 EIF4A1 MXRA8 SIAE HNRNPA1L2 HADHB CLTC KRT10 PSMA5 CDH11 NQO2 HSP90AA1 GC ASPH AHSP ITGAM PGK1 ACTN4 DLST

Column: 41591_2023_2644_MOESM2_ESM.xlsx-Supplementary_Table_4-Unnamed_2; 41591_2023_2644_MOESM5_ESM.xlsx-Fig_4a_upregulated_in_CSFCCM-Gene_symbol
Genes (314): CSF1R OLFM1 NCAN SST NFASC CDH8 CBLN3 FAM3C NRP2 MCAM THY1 SPON1 EPHA4 AP2B1 PODXL2 CHGB NUTF2 PIK3IP1 CELSR2 GPX3 GOT1 LAMP2 NCAM1 CST3 POMGNT1 C1QTNF4 TPP1 NTRK2 CTSB SERPINF1 APOD TGFBI DBI TNR PTPRF GSTM2 GGH AGA PRKCSH LRP11 GRIA4 HS6ST3 RGMB CHIT1 NDRG2 CTSH LY6H SGCE CPVL CACHD1 MANBA SPARCL1 CADM4 HEXA PITHD1 OGN COL6A1 C1S SLC39A10 DPP10 FABP3 ADAM22 SLITRK4 IGSF8 NPC2 NEGR1 CADM1 IL6ST RNASE1 LAMC1 B2M CHAD TTR PSAT1 APP CLSTN1 UBA52 NRXN1 PTPRN2 GOLM1 NPY PTPRS TIMP1 PPIC OLFML3 DDAH1 C1R LYVE1 RARRES2 FBLN5 FGFR1 PLXNB2 XXYLT1 CNTN1 NTM VGF IGLON5 NTNG1 NAGLU CHI3L1 OPCML MANSC1 PENK SLITRK1 CALR ISLR CUTA LAMB1 PCDHAC2 HSPG2 MYDGF GNPTG MCFD2 MAN1A1 AXL PCDH8 PI16 ECM1 S100B VCAN FBLN1 CA4 RAB5C MMP17 TNXB GFAP PCOLCE ROBO1 SMPDL3B SERPINB6 PTGDS RELN RANBP1 FSTL1 SDF4 VCAM1 CD44 PCDH1 SLITRK3 PEBP4 SPOCK2 PRDX5 GLDN DKK3 PLD4 ISLR2 SPP1 GSS PAM VSTM2B PCDH9 CD14 ALDOC B4GAT1 SEMA6A QPCT NPTX1 IGFBP6 PLD3 CADM3 CANT1 BTD PRCP MDH1 PLXDC2 MMP2 AGT DPP6 GDI1 CRTAC1 GLOD4 WFIKKN2 CNDP1 SEMA6D B3GNT2 CPE DAG1 TGFBR3 HDHD2 CD99L2 PCDHGC5 CLU TMEM132C SEZ6L2 CDH10 ADGRL3 EFNB2 SIRPA PPIB GDA BCAN DCN LMAN2 SCG5 CNTNAP2 GM2A PTPRD CTSD SERPINI1 ENO2 TYRO3 LRRC4B EPHA5 NID1 PTPRN CTBS AGRN LINGO1 SUSD5 CNTN4 CAMK2A PTPRZ1 PRNP RTN4RL2 SPARC PCDH7 LGALS3BP IGFBP7 CD55 MSN TGOLN2 VASN KLK6 FAM20C VAPA CGREF1 CTSZ FCGBP QSOX1 FAT2 SEMA4B LAMA2 SEZ6L NICOL1 GOLIM4 DPP7 CNTFR GALNT7 PCDHGC3 FN1 CHGA SOD3 COL18A1 ICAM5 TMEM132D NUCB1 PCSK1 DGCR2 ART3 MANEAL BPNT2 AEBP1 NPEPPS SCG2 ATP6AP1 FUCA2 NCAM2 CFD PTPRG NRCAM RNASET2 NPTX2 SEMA7A PRRT3 ADAM9 APLP1 PCSK2 COL1A1 ITIH5 LSAMP RTN4R SEZ6 ENPP2 NEO1 OMG TMEM132A NRXN2 NXPH1 ENDOD1 IGSF21 FUCA1 MEGF8 NELL2 NRXN3 L1CAM PCMT1 F5 CNTN2 CDH6 VSTM2A PLTP EFEMP1 CDH2 IGFBP2 CPQ APOE ECM2 GFRA2 NPTXR CTSL SCG3 ENPP5 MINPP1 EXTL2 APLP2 SOD1 ADGRL1 CLEC3B DSC2 CARTPT FCGR3A PCSK1N CDH13 CHL1

Column: 41591_2023_2644_MOESM2_ESM.xlsx-Supplementary_Table_5-Unnamed_2; 41591_2023_2644_MOESM10_ESM.xlsx-Ext_data_Figure_5h-Gene_symbol; 41591_2023_2644_MOESM5_ESM.xlsx-Fig_4a_downregulated_in_CSFCCM-Gene_symbol
Genes (47): C5 A1BG APOB APOA2 HP APOC1 CPN2 C6 FGA CSRP1 APOA1 PRSS1 JCHAIN STX7 PPBP IGLL5 SERPINA7 TPM1 ITIH4 KLKB1 CPN1 C9 TM9SF3 APOC2 SAA4 PLG ITIH1 MRC2 PON1 ITIH2 HPR ITIH3 CKB PDGFRB PDIA6 KNG1 C8A PGLYRP2 VTN AMBP C4BPA APOM C8G APCS C8B CPB2 APOC3

Column: 41591_2023_2644_MOESM2_ESM.xlsx-Supplementary_Table_9-Unnamed_2; 41591_2023_2644_MOESM11_ESM.xlsx-Extended_Fig_6a-Gene_symbol
Genes (157): FAT2 EFNB2 GGH LRRC4B PRCP CLSTN1 CTSB AXL CPE OMG SEMA6A RELN AGA SOD3 TNR IL6ST CHI3L1 PCDHAC2 CHAD SERPINI1 HEXA TIMP1 B3GNT2 RARRES2 CTSL CPVL PTPRS DSC2 IGSF21 SLC39A10 CARTPT NUCB1 CADM4 GALNT7 PCDH1 DGCR2 SEZ6L2 DPP6 FGFR1 NXPH1 SEZ6L NPTX2 ENPP2 SMPDL3B TMEM132A FUCA1 CNTN2 CANT1 DKK3 PCDH8 DPP10 CNTNAP2 LAMC1 GDA MAN1A1 GFAP SEZ6 C1QTNF4 NICOL1 NPC2 GOLM1 ITIH5 ISLR2 ROBO1 B4GAT1 SEMA7A EPHA5 GLDN SEMA4B LSAMP POMGNT1 CDH10 L1CAM CBLN3 MINPP1 NFASC EPHA4 FUCA2 PTPRF LAMB1 APLP2 PCDH7 CNTFR ICAM5 VSTM2B SST CHGB CNTN4 NCAN CGREF1 ENPP5 RNASET2 SPON1 LRP11 NPY NTRK2 NEGR1 NRXN3 GFRA2 PPIC MANEAL SPOCK2 CACHD1 CD55 PCDHGC3 RTN4R PTPRG CPQ NEO1 ADGRL1 LGALS3BP GRIA4 PTPRD PCSK2 ADAM22 TMEM132C EFEMP1 ADAM9 SDF4 NRXN1 GOT1 FBLN5 CADM3 XXYLT1 FSTL1 SPARC COL18A1 TYRO3 MCAM NRP2 ECM2 SLITRK4 MEGF8 CTBS LINGO1 NPTXR PLXNB2 MANBA NTNG1 PENK NRXN2 SLITRK3 MMP2 IGFBP7 SCG5 HS6ST3 IGLON5 RTN4RL2 FAM20C F5 AP2B1 RNASE1 NAGLU IGFBP2 PTPRZ1 CNTN1 CELSR2

Column: 41591_2023_2644_MOESM2_ESM.xlsx-Supplementary_Table_10-Unnamed_2
Genes (45): PLXDC2 NAGLU CPVL DPP10 LGALS3BP SPARC OLFML3 CTSL MANEAL CACHD1 CELSR2 C1QTNF4 MASP1 NTNG1 SPON1 RTN4R SPOCK2 OMG PTPRG SGCE F5 TYRO3 LAMC1 ROBO1 CLU PLTP SEMA7A ISLR2 CD14 CBLN3 CAMK2A CSF1R FAM20C CNTN2 LRP11 IGFBP6 MINPP1 NXPH1 SEMA6A SMPDL3B PLXNB2 CDH10 S100B CPE ADAM9

Column: 41591_2023_2644_MOESM10_ESM.xlsx-Ext_data_Figure_5d-Gene_symbol; 41591_2023_2644_MOESM5_ESM.xlsx-Fig_4a_nonregulated-Gene_symbol
Caption: **Source data**  Statistical source data
Genes (467): APOA4 HSPA5 HNRNPA1L2 MGP COL6A3 CRYL1 QSOX2 DDI2 SERPINC1 PCDH10 PROS1 FTH1 ANXA5 SPTBN1 CAPN1 SPTA1 FSCN1 YWHAH VCP BLVRB ORM1 PSMA2 PPP2CB RAB10 ASAH1 SORL1 APMAP GNAI2 SERPINA1 SPTB KRT1 G6PD TKT CLN5 SOD2 RBP1 GLO1 TSN TMEM43 PFN1 ISYNA1 ST13 HSPA13 F13A1 RTN4 EPB41 SELENBP1 AK1 MYH9 CA1 MFAP4 ANXA7 LDHB CA3 TUBA1A ITGAM EIF5A ATP1B3 HEXB IDH2 MAN1C1 LAMP1 GC CRYAB C4A C1QC CNTNAP4 ALDH1L1 HNRNPK HRG TF YWHAQ IGFALS FSTL4 ALAD ASPH PSMA5 CD9 PCDH17 CFH PSME1 AKR1B1 PFN2 GOT2 PPP1R1B GDI2 KRT9 ADAM10 EPHA10 SEMA3G RNF13 CDH11 LAIR1 DSTN APOH AHCY PPIA VDAC2 COTL1 EPDR1 YWHAB FCGRT ACTC1 PGM1 PSMA6 SLC2A1 ACTB RAD23A RAB1A ATP1A1 GNB1 SCN3B NOMO2 GPD2 CP CFB CLSTN3 C16orf89 SERPINB1 HSPA8 FGFR3 COLEC12 TUBB S100A1 ANPEP NUCLEOLIN TLN1 CACNA2D1 HSPB1 CDH5 PHB1 HSPD1 CAP1 LMNA GSR NDRG1 THBS1 VDAC3 EHD1 PGK1 VDAC1 FGG KRT6B MAN2A2 MLEC GSTP1 HPX DSC1 CAV1 MAN2A1 HSP90AB1 TGM2 DDOST FBN1 YWHAG ITM2B GAS6 GPC1 ATP6AP2 HBA1 PKM F10 LGALS1 H4C1 YWHAZ ARHGDIA LYZ IDH1 CNTN3 PVALB DNPH1 SERPINA4 MMRN2 LOC102724971 CRABP1 ENOPH1 CAPN2 PRPS1 KRT6A CD47 FCGR2B SH3BGRL PROC HLA-DRA S100A8 MARCKS HADHB ST6GAL2 ITGB1 AKR1A1 MXRA8 ADD1 TPM3 KRT5 CSF1 CXADR PSMB4 CAPZA2 SORCS1 S100A6 FETUB AHSG ANXA2 MOG STOM CDH4 TALDO1 DPYSL3 EIF4A1 COL6A2 ADAMTS4 CLIC6 F2 S100A4 GSTO1 AKAP12 GLRX FMOD TCN2 LRP1 VSIG4 PGD BPGM PRDX1 FABP7 GAPDH HSPA4 GPI HNRNPDL FGFR2 PTPA ENPP6 HPRT1 HYOU1 ATRN CORO1A BASP1 CAT BLMH SERPINA6 ESD FGB PLXDC1 GALNT2 ALDH2 PDIA3 VIM PSAP AHNAK EEF2 CASP14 NME1 CFI CYB5R3 C3 BCAP31 SELENOM CLSTN2 GANAB HINT1 ARPC2 SLC3A2 SEPTIN2 RPN2 HSP90AA1 NAP1L1 EPHB6 H1-3 RAB11A DLD H2BC18 PDXK UQCRC2 IDS ASS1 COL14A1 MRC1 RAD23B VWF PNP CALB1 WDR1 MSLN OLA1 ATP1B1 SERPINA10 GGCT PRDX2 ALCAM SLC25A6 C1QA CNDP2 CDH15 LUM ADAM11 RNH1 CANX ERAP1 KRT2 AHSP CMBL CALM3 COL3A1 AFM EPHX1 RAP1B S100A9 UBE2L3 FABP5 CACNA2D3 GSTM3 SORCS3 OMD EEF1A1 SERPINA3 ICAM2 UBA1 FLNA VCL HBB HBD CA2 CAPS SERPINA5 SELENOP LBP OAF HSPA1B ALDH9A1 DDB1 ANXA11 ANXA4 RPS9 LCAT ENO1 PGAM1 GSTM5 NAXE ALB PARK7 AKR1C1 CBLN1 SNCB SH3BGRL3 RAN HSPA2 SLC1A3 MYL12B MIF CLIC1 DYNLL2 AZGP1 SERPING1 ATP5F1B PADI2 COL1A2 BCHE CPM STAB1 SHBG GPR37 APEH BGN LMAN1 C4B PSMB1 S100A11 CLTC NLGN1 RGMA ORM2 CD81 DCC ANXA6 TAGLN ALDH1A1 APOL1 CD163 FLNB CFL1 NECTIN1 SLC4A1 PRDX6 PEA15 STOML2 PLEC KRT77 RAB7A RBP4 DPYSL2 ATP5PB ADH5 UQCRC1 KRT10 C1QB FTL CBR1 TXN GMFB NTRK3 VAT1 DLST LCP1 PSME2 TPM4 LRG1 DDT CKAP4 UBE2V1 ALDOA CD302 PRELP A2M SKP1 CACNA2D2 SIAE ACTR3 KRT16 RIDA TMED7 SORT1 P4HB LDHA ADAMTS1 YWHAE NQO2 PGRMC1 CA10 HLA-A SPTAN1 ANXA1 PLP1 UBE2N SERPIND1 EZR MYL6 ARF3 PA2G4 GCLC SCRN1 KRT14 MFGE8 NID2 ANK1 C2 MDH2 CYBB HDGF ACTN4 NRP1 HNRNPA2B1 HBG1 PHB2 C1QTNF5 SERPINF2 HSP90B1 CSTB UCHL1 ATP1A2 GSN ITGB2 HLA-B PEBP1 ATP5F1A ACO2 B3GALNT1 NPTN

Column: 41591_2023_2644_MOESM5_ESM.xlsx-Figure_4b-Gene_symbol
Caption: **Source data**  Statistical source data
Genes (27): PCDHGC3 CDH10 FAM20C MANEAL ADAM9 C1QTNF4 NTNG1 NAGLU ROBO1 SPOCK2 SMPDL3B ISLR2 CNTN4 PLXNB2 DGCR2 DPP10 CHAD GALNT7 SPON1 LRP11 NXPH1 SEMA6A CPVL LAMC1 CACHD1 CBLN3 MINPP1

Column: 41591_2023_2644_MOESM5_ESM.xlsx-Figure_4c-Gene_symbol
Caption: **Source data**  Statistical source data
Genes (5): APOE CD44 ALDOC GFAP S100B

Column: 41591_2023_2644_MOESM5_ESM.xlsx-Figure_4d-Gene_symbol
Caption: **Source data**  Statistical source data
Genes (24): ITIH3 APOC1 ITIH4 AMBP A1BG C5 FGA C9 APOC2 APOA1 C8A APOC3 ITIH2 APCS SERPINA7 C8G HP C4BPA C8B PLG C6 ITIH1 APOA2 APOB

Column: 41591_2023_2644_MOESM5_ESM.xlsx-Figure_4g-Gene_symbol
Caption: **Source data**  Statistical source data
Genes (8): HSPG2 FGFR1 SPARCL1 TNR CNTN1 NFASC PTPRZ1 NTRK2

Column: 41591_2023_2644_MOESM5_ESM.xlsx-Figure_4h-Gene_symbol
Caption: **Source data**  Statistical source data
Genes (44): LAMC1 SPARC SPOCK2 PTPRG IGFBP6 CACHD1 SPON1 TYRO3 PLXDC2 ADAM9 DPP10 OMG SMPDL3B ISLR2 CELSR2 CPVL C1QTNF4 SGCE CPE CSF1R F5 RTN4R FAM20C CTSL SEMA6A CAMK2A CLU CDH10 MANEAL CBLN3 NAGLU PLXNB2 LGALS3BP CNTN2 SEMA7A MINPP1 LRP11 S100B NXPH1 PLTP CD14 OLFML3 ROBO1 NTNG1

Column: 41591_2023_2644_MOESM5_ESM.xlsx-Figure_4i-Gene_symbol
Caption: **Source data**  Statistical source data
Genes (9): ROBO1 LAMC1 SMPDL3B MASP1 CLU CD14 SPARC LGALS3BP CTSL

Column: 41591_2023_2644_MOESM5_ESM.xlsx-Figure_4k-Gene_symbol
Caption: **Source data**  Statistical source data
Genes (9): PLXDC2 LINGO1 LAMA2 AGRN NID1 DAG1 LAMB1 SPOCK2 TIMP1
